Paper: PMC6053306 (part 1 of 2)
Source: Rummagene, which extracts columns of genes from supplementary tables. Genes are given as human symbols even where the study used another organism, and not in the table's order.

Column: elife-35788-supp8.xlsx-Table_8_2-Unnamed_8
Caption: CVDs: cardiac arrhythmias, heart failure, and myocardial infarction (Table 1, Supplementary files 7 and **8**)  GWAS summary table.Table 8.1 contains information related to the CVD GWAS used in this paper, including PubMed ID, first author, date of publication, journal, study title, tag SNP chromosome position, rsID, trait. Table 8.2 contains information on each LD SNP-target gene interaction (tag SNP and corresponding LD SNP, target gene, interaction coordinates, target gene expression in iPSC and CM, MGI cardiovascular phenotype information
Genes (351): ZSCAN31 BRD2 GINS3 TRIT1 ELOVL3 KCNN3 SERP1 TSC22D4 HLX FNDC8 ELP6 SH2B3 DUSP2 BLM SLC4A4 LRCH1 CHMP1B SH2D4B ACAA1 STXBP4 MFN2 PNOC TYW5 EVX2 IFT81 TBX20 NPTN CDRT4 TMEM40 WDR36 CAB39L CDKN1C BEST1 GGT1 TCF7L2 BOD1 ADAM15 RAB44 TFIP11 CYB561D1 ELMO1 PPP1R10 KCNG1 DNAJC16 SCN5A CHRNB2 EBNA1BP2 RNF39 SMG6 TRPM7 MYCL SAXO4 MTAP LRRC15 MARCHF3 FNDC1 USP12 AANAT GOT2 TMEM127 PROCR CFAP43 MACIR KCNJ2 CLDN14 KCNH2 DAZL SLC22A15 SH2D6 SOCS1 ATP13A3 VMP1 FGF1 NCOA2 CREBBP HSD17B8 TGOLN2 TES MTHFR MAPT CDKN1A SFSWAP SLC4A2 DAXX POM121L2 KCNE1 PRKCD HLA-DPA1 TRAF3 MTPAP KCNK17 MUCL3 ANAPC7 C1orf226 VANGL1 ZNF77 NRM CCDC181 KLHL3 PMP22 ACTRT2 JAG1 TEKT3 WDR48 NOL7 ATF6 MYH7B COL4A1 CDADC1 IRF8 LITAF ZNF774 CNNM2 LDLR MITF RCAN1 GSTO2 BTBD2 PPP1R18 KLF7 ATXN2 SLC35F1 MRPS18B CSPG5 OSBPL6 DAGLA CPEB4 MGAT5B TH DDR1 SRBD1 NFKB2 GIGYF1 SLC30A2 S1PR4 DHCR24 ZNF839 EML1 H1-2 FHOD3 KCNB1 KANK2 MAD2L2 ANKRD13A FLOT1 HEYL PPRC1 C16orf96 GFOD1 TPM3 OXSR1 RTN4RL1 ZBTB18 RAD51D MYRF SPEN DPH1 GOSR2 ARHGAP25 CLIC5 GLIS2 MIIP H3C4 MDC1 WBP1L ENC1 DPT OR2B6 SLC6A4 GNL1 PDZD2 SFR1 SNRPD3 TSPAN32 CHAF1B PRICKLE1 NFIA LRCH4 TSLP CDKN2B TNNI1 HIC1 DNAJA3 RAB3IL1 USP50 ATP8B2 ITPRIP RPL30 ABCF2 FADS1 UBIAD1 CMTM8 NME7 ADORA2A VARS2 C6orf15 SMARCA4 HLCS H2BC17 RNF207 FAS VIT TBX5 CDC42EP3 H4C8 HAX1 CDK5 TMEM150A DUSP12 KCNJ16 DOT1L CABIN1 SPPL2C SETDB2 SHTN1 COX11 VAX1 CAPG MESD SCN10A BNIP1 MMP24 FBXO48 FAM110D SIM2 TBC1D4 RASSF4 CEP85L OVCA2 RETSAT H2BC5 COL4A2 H4C6 AVPR1B CPN2 LINGO3 HES3 CWC27 ASB10 ZBTB17 COL17A1 CDKN2A KIFAP3 PRM2 CSNK1G3 AP4E1 DHX40 TRIM39 SORT1 TNFRSF8 AKAP5 FBXO24 HLA-DOA CD38 MUC17 NOS1AP CTSH H1-4 ZWINT WEE1 HEXB KIAA2013 PLA2G7 PRSS54 CXCR4 SLK FBXO32 STRN SFTA2 TUBB YPEL2 ATXN1 CMTM7 PRSS16 SRRD MIF INCENP NPPB H2BC3 GGT7 BORCS7 PTGIS ADAR SLC26A9 DDI2 GUCD1 DHX16 ZNF391 SRL TLE4 KCNK16 BLMH GGCX PITX3 DUSP6 RASGRF1 STN1 PDE11A LCP1 ASPHD2 PHF11 ANKRD9 ASCL2 EDEM2 FADS2 SMAD3 ACSS2 TUSC1 CAND2 PSORS1C1 TNP2 VILL FBXL22 ZNF691 IMPA2 SHC1 ERMAP ATOH1 PBXIP1 RAB8B NOS3 XYLB MUC21 TRAP1 DSP HEATR5B SLC25A34 NPPA C1orf167 PRR3 TLE6 GNB2 TBX2 ACTA2 MYD88 RAF1 RARRES2 PPFIA2 AGMAT TGIF1 ADGRD1 ZNF775 GBF1 TFAP4 PLEKHM2 HERPUD2 SLC22A13 IER3 GJB2 SLC22A14 SMYD4

Column: elife-35788-supp6.xlsx-Sheet1-Unnamed_2
Caption: epithelial cell differentiation and sex determination (Figure 4—figure supplement 3, Supplementary file 5 and **6**)  Gene Ontology input gene lists.The list of genes used as input for GO analysis is provided
Genes (965): TDRD6 MBOAT1 ANKRD22 SLC10A2 UNC5D LRRC17 AMPH PARM1 CBLL1 COX7B BBS9 FRRS1L ANLN DUSP10 MATCAP2 PALM2AKAP2 THBS1 ARHGAP21 TBX19 APOL6 CES1 DCLRE1A POGLUT2 GYPA MARK1 DCAF6 SCGB3A2 WDR44 USP32 LEMD3 XK AKAP6 FRMD3 ZNF17 ACTN2 RAPGEF6 POC1B-GALNT4 BIVM-ERCC5 SPINK1 GLI3 GPRIN3 ARL5B ERO1B SEPTIN7 TXNDC8 RNF144A ELMO1 VN1R1 TAB3 FREM3 POC1B RPGRIP1L GRID1 AOAH PBX1 ADRB1 RASGRP3 ARX PATJ FER CEP112 AFAP1L2 IRX6 COL4A6 PJVK ADD3 TIMM9 IRAK3 RXRG MAGEB10 PSMD12 RELCH SOCS6 BMP4 UBE2N THSD4 ZNF483 DCAF7 PTGER2 MIA3 LAMP2 TLR8 CAPNS2 GUCY1A1 TRIQK TIPRL THEMIS BMP5 NSUN6 CDK17 ANKRD66 MAGEB18 BMX AMMECR1 C5orf52 IL1RAPL1 HACD1 TMCO5A ZNF418 SPINK6 OFD1 NTRK2 ATF7IP2 PCDH7 TAF1A CYP51A1 ZNF799 CLDN1 HPSE2 CMPK2 BLTP1 HECTD2 SLC26A7 OSBPL6 GPR22 ERCC5 KIF4B GPR141 DCLK2 CYFIP2 GNAO1 LRRC52 VPS13C RHOBTB3 ZNF814 CACNG1 MYPN MRC2 PIK3C3 AKR1B10 MID1 CYBB NT5C3A MAST4 YAF2 LMO7 CDH5 FGF12 RAB9A SIK2 MED7 PIP4P2 IGFBP3 COLGALT2 LRMDA IFIT5 ALDH1A2 ARMH4 SYTL5 TTN STAC PICALM RSU1 CCER1 LURAP1L ADRA1B DDX53 CAND1 BPNT1 NEMP2 NAF1 PRL CLN5 SLIT2 PLA2G7 IDNK SPATA4 TBC1D4 PRDM8 NHLRC2 VCX3A OSR1 FRMPD4 SLC6A2 RASAL2 LTBP1 ITIH2 LRRC37A3 NAT2 CPQ CH25H ASB3 YPEL2 POU6F2 FAM180A NAA11 TEX15 BEST3 TSSK1B RSAD2 RP9 GLT8D2 ZNF503 NFIA CCDC141 GEN1 TMEM245 RBMXL3 KLHL34 VPS41 AMOT PJA2 JUN HMGXB4 DNAJC1 IKZF2 TTC32 ADCY10 FGF13 VIM MAP3K7 UHMK1 DMXL1 FEM1C ARHGAP32 APPBP2 GNG10 CER1 ACE2 KLF2 GATA3 CNKSR2 ABITRAM LAYN C2CD4A AREG DTHD1 TMEM47 ZNF256 JAKMIP2 AGTPBP1 RPGR TIMD4 NMUR2 TRMT1L METTL2A FREM2 TSLIG3A KIAA0586 TOMM20L VCAN NUF2 MAGEB5 SPATA46 NT5C1B ASTN1 TOM1 SNCA SEC16B BCAS3 ZNF549 HCFC2 C2CD4B ITGA8 MED30 MPDZ MB PCYT1B ZNF530 C11orf58 LPCAT2 ATP13A4 TAFA4 ZNF134 NEIL3 XCL2 C7orf57 RARB NFIB GNPDA2 C8A GNA13 CCDC190 RC3H1 MARCHF10 GALNT4 HMGCLL1 ZNF385B ZNF416 GRAP2 AARD CDIN1 GSTO1 CR1 STS MAP3K15 RAB3IP WDR35 PRICKLE1 KBTBD8 DUSP6 ADGRF1 FAM9A RORA DPH6 TOB1 PHTF2 TLR7 PIR FKBP7 AKAP9 TAF3 FRZB C1orf226 SYT4 RAB2A PMPCB ADAMDEC1 CUL4B ELP1 ADAT1 HERPUD2 MARCHF11 C4BPB CTNNAL1 SGPP1 DCAF8L1 VEGFD SNX13 LANCL3 HDGFL1 ARHGAP6 NID2 TMED3 EDEM3 ADAD1 HPS1 SLC12A2 MAGEB3 ZFHX3 NUDT4 PRKAA2 PRRG1 IARS2 EPB41L4A BROX DCDC2C ADRB2 MPC2 SLC41A2 IRX3 NAPEPLD SPINK7 PSMD10 OTUD6B VCX3B FREM1 VSNL1 ACOD1 PIGA DHX40 UAP1 AKR1E2 TPD52L1 PLXDC2 RNF150 DNAH11 SUN3 AGA HBP1 FAM114A2 CYP39A1 ADGRG6 MCC TGFB2 SETBP1 EPB41L4B SLC14A2 LAMB1 MAGEB2 DTD2 GPA33 MLIP LLPH FRMD6 AP1S3 ATP7A CELF2 GAPT TDRD1 SPINK9 TRPC3 ARMC3 RAB18 FAM171A1 GYPB PDGFRL SESTD1 OLFM4 LCORL SLC16A12 MFAP3 DAOA ZNF417 CNOT4 ATAD1 MAGI2 ADAM28 HMHB1 HLX COG5 NR0B1 C1GALT1 MB21D2 INTS2 C6orf118 MECOM EPYC IL2 SOX30 CACNB2 RFPL4B RNF2 PIGN VCX2 ST7 INPP1 SH3GL3 NIBAN1 SLC26A3 ZNF442 SPAG6 P3H2 MAPRE2 ZIK1 ATP1B1 SRPX TNFRSF21 ZNF773 COMMD3 PRKCA KLHL29 RALGPS2 ACTBL2 C17orf58 INPP4B SMARCA5 BARD1 FBXO38 STT3B SLC26A4 AKAP13 PRRC1 PUDP MAGEB4 RNF217 LNPEP SLC44A3 GDF6 TMEM167A SLCO3A1 MMP2 FRMD4B FAM47B TCEANC RGS5 KCNS3 SPRED1 SMURF2 MAP7D2 FHIP2A MKX SPINK13 IL22 MTARC1 MFSD6 BMPR1B LIPN DNAJC2 FAM9C ZEB1 PAQR3 TAFA1 ABLIM1 CITED2 STAMBPL1 HS1BP3 NAMPT TMEM164 RYR2 ST8SIA2 DGKI SLC35F3 FABP5 FBN2 PTPN3 OR2K2 LIPF TPRG1 PLPP3 SGCD PLK2 WFIKKN2 ERLEC1 EIF1AX SH3TC2 MAGEB1 ADGRA3 KIN STAM SUSD4 DAAM1 TMEM178A SP4 KPNA2 ASB11 ZNF548 JAK1 HS6ST3 TRANK1 GARIN2 KIF20B HSD17B4 ATG4A BMPER FAM177B ATP2B1 DCDC2 AXIN2 BCL6 COL4A5 YY2 PRDM5 MGST3 KCNJ5 SOX11 MOSPD2 TACSTD2 KLF6 GEMIN8 DISP1 TXN C8B FAS STK3 ERAP2 DCLK3 XRCC4 CAMK2D FGGY SLC28A3 UBLCP1 DDAH1 EFCAB3 EPRS1 PHEX COMMD6 ILDR2 YAE1 CYSLTR2 VPS13B LAMA2 PAPSS2 FBXL3 RNLS ADAMTSL3 ZNF44 LIPA UGGT2 ZNF772 CDK13 ARHGAP24 BCLAF3 YIPF5 ZNF211 PTGDR DUSP26 RDH14 PRKN RCAN2 STON1-GTF2A1L SERTM1 PDE4D ZNF563 PPM1D BTG1 VTA1 SMPX ATXN3L ENTHD1 SACK1F GKAP1 SMS SERPINC1 LRRD1 HAS2 APOB GNG2 DUS4L SLC25A27 CDCA7L RPP30 TOX ARPP21 PRKRA POLA1 BIVM RGS9 CTXN3 VPS37A PANK1 KRIT1 KARS1 MAPK10 SCG2 PLAAT1 TLE4 ABRA NOL11 IL26 JCHAIN MTUS1 IFNG NDNF LOX NRG1 GUCY1B1 MORC4 BNC1 DCAF8L2 TERF2IP NEFM PACRG DYRK2 FGF5 GRXCR2 USP38 KCNJ1 SLC13A4 DIAPH3 ITK CHRM2 ECPAS STOML3 TSPAN7 TBX2 PDCD4 KCNE4 RAP2A SPINK5 MYSM1 ZNF474 FAM47C ATIC BMI1 SLC8A1 DPY19L1 AIG1 DMAC1 ANKIB1 MAGEB16 ADAM7 FUT8 LRRC1 HEATR6 PRDX4 PTEN IFIT3 MBNL2 TNFAIP8 MAGEB6 APOH SH3KBP1 PARD3B VCX MINAR1 SH3RF2 PACRGL CA4 PPP1R3C CAPZA2 DLC1 NLGN4X MAEL BPGM PRPS1L1 HTR4 HELZ KLHL25 MINPP1 DDR2 TBX20 MSL3 GK2 MEIS2 PGAM4 COX6C SLC30A10 LIPK CLTRN FYB2 IFIT1 DAB1 SH2D1B PRKAR2B GPR137C PTPN21 LPP RGS22 MAGT1 TBX4 EEA1 ATP6V1D NEBL BRINP2 COMMD3-BMI1 TMEM140 DMD YTHDC2 NT5C1B-RDH14 CD55 ARHGAP5 MTR PLEKHG7 XPNPEP1 SLC4A4 TANC2 DACT1 SUPT20H NBEA SLC26A5 MINDY3 ADAM2 TSLIG3B TRMT9B TSEN15 UCHL3 CBLL2 CNOT7 RNF144B PCGF5 TRAPPC2 ZNF749 MSI2 STRA8 PTN NME8 IL15 MED12L THUMPD2 SWT1 KCNIP4 ANXA5 ASB9 SPATA9 MTMR7 SFRP4 HHIP SVEP1 ADAM19 PSMC2 NMBR C8orf48 CYB561 ZC3H14 FAM174B SLC7A2 DOCK11 RGS4 ATP5F1C ADAM18 DYNLT3 C5orf46 SLC27A6 C1orf115 PNPLA4 ZDHHC2 USP24 MEF2A PLEKHA3 MAP3K3 GPR161 TBC1D30 KLHL31 MSRB3 ADGRF5 TACO1 TCF4 SOX6 CES5A PITPNC1 BARX2 MTARC2 MARCKS ITPRIP RPS6KA3 ETS1 SFT2D2 ZNF704 CR2 FAM9B FTHL17 ANKRD1 RNF145 STARD3NL CSGALNACT1 DLD EBF1 HSD17B7 NREP PAG1 ANOS1 IL16 C1orf21 NOS1AP GADL1 KIF27 TSPYL6 PITX2 HELB AKR1B15 ABCA13 NOAZFP IFIT1B ZNF419 NR3C1 SMC6 LDAH NUBPL GARIN3 LHFPL6 TMSB4X LMCD1 RBM45 HTR7 MAB21L1 PALS1 INHBA ACTA2 TNRC6B AQP9 GSTO2 DDX60 KCNH6 PTPRD RAB3GAP2 SLC39A12 HDAC2 CALD1 NRSN1 SPINK14 RASEF C9orf152 HHIPL2 ADRA1A OXR1 TECRL IL21 LMX1A CPEB2 CNNM1 HPGDS LYPLAL1 WIF1 C19orf18 GPM6B KCTD12 PRELID2 TM2D1 LPAR6 FNDC9 RRP15 HEATR1 FILIP1 ZNF550 VEGFC NAT1 ZDHHC21 TASL PLCG2 AGBL3 GYPE MED13 MRPL44 CA5B RB1 HAVCR1 NUP62CL TP53AIP1 OMA1 GUF1 MBTPS2 ADAMTS6 RELN PRPS2 BTBD10 OTC MPLKIP SNX2 ANTXR2 APOBEC4 SNCAIP EIF2S1 HAVCR2 TEX35 LIPJ AXDND1 BPTF RASGRP1 NAB1 HOOK1 AIDA QRFPR MSGN1 PMAIP1 IL12B ITIH5 FAM47A MITF IRX5 CFAP47 YIPF7 DDHD1 MEP1A KCTD16 ID4 ATP13A5 PDE11A AMELX CHCT1 RGL1 PTCHD1 PDK3 EDNRA SUCLG2 DNAAF6 ANGPTL1 C4BPA CUBN ATP1B4 MCTS1 MT1HL1 ANKRD50 EPDR1 XCL1 ADAMTS3 KCNU1 PTPRK KLLN BBS7 ST8SIA6 BRIP1 ARPC5 PPP2R2B CREB3L2 TRDMT1 SLC30A8 EGFL6 ANGPT1 WDFY1 GDF7 BCAP29 ZFPM2 LIPM IFIT2 UBQLN1 HDAC9 HCCS GRIP1 GK SV2B TXNDC16 FTO FN1 TLK2

Column: elife-35788-supp6.xlsx-Sheet1-Unnamed_3
Genes (2103): VIPR2 BAG2 SLC23A2 CTU1 MRE11 DEPDC5 NUDT16 ITGAM CT45A5 UBE2NL RPL38 TESPA1 ZNF600 CCDC157 ZNF32 ZFAND4 ZNF519 EAF2 SLC15A2 GIMAP7 SSX2 TMSB10 USP17L20 SLC35F5 SLC1A2 PES1 PRR14L ZP2 GIMAP8 IGSF6 PRUNE2 PPP3CA ZNF273 AHSP GABRB3 RPS9 MRPS33 WFDC10A DMBT1 TECPR1 SRRM5 COMT OR13A1 ZNF92 ZNF10 USP17L12 ZNF514 MORC2 MS4A10 LCE5A KRCC1 DRAM2 MED15 ADHFE1 CLIC2 PPP2R1A CLCC1 TUBB8 GLA CYP2A13 GUCD1 WFDC9 RFFL ILDR1 CEP89 MFN1 CFAP107 COQ3 ESAM OVOL3 CD200R1L OR2B6 AASS CDC45 ZBTB2 NDUFB4 DSPP ZNF658 TRPV1 CRCP G2E3 CYP4B1 PRRG3 SLFN13 MARCHF8 ZNF624 ZNF107 POLQ DAP IL36R TMOD2 COQ2 NOMO2 SAGE1 OR2A4 SNAP29 ZNF813 SIRPB2 UROS SOX21 RARS2 ARMCX5 AICDA PLCH1 SMU1 GGT5 PRR5L PAOX SPMIP3 CYP4A22 TGFB1I1 TTC33 ZNF736 FXYD4 CD200R1 ZIC3 LONP2 NLE1 SLC22A1 ASAH2 YPEL4 CA2 ZNF511 PREX2 HMX3 RPTN MBP ERVV-2 GAGE2D LGALS13 IFNGR1 ZNF576 ZDHHC5 RWDD1 MAGEA4 UMOD DENND1C TARM1 BCLAF1 DEFA6 NINL ZNF845 RAD51D IQCK ZNF140 PI3 NIPSNAP1 NR1D2 HENMT1 LCE3B RRAGB SPINT3 OBI1 CNPY1 ARHGAP11A GPSM2 DPPA2 OR1B1 VPS35L MAP7D3 RPIA TSPAN14 ZNF496 CPXM2 RAN USP22 ZYX POTEE EN2 OR4Q3 ATP6V0E2 HGSNAT STXBP3 HAUS6 CBLN1 EID2B NR1I2 LPXN SPANXN5 PUS3 DGCR2 TRPC1 ITGA1 HNRNPH2 RGL4 ZNF70 NSUN3 RAB23 MTMR8 RHPN2 AKIRIN2 FLG TGDS SV2C KRT31 RCOR3 CDX4 ABHD17B IKZF5 CNGA2 MICAL3 LILRB5 ZNF665 MBIP SPICE1 ITGAX ACSS1 CALHM6 TECR ABHD10 ZNF83 TCTN3 OR9K2 MAPK10 BMS1 GREM1 PRRG4 DAPL1 FANK1 APLNR DOCK8 RAB3GAP1 ISG20 TRMT2A MAGEA2 TRIM59 OVOL2 EIF3H FAM170B SLC25A1 USP14 AOX1 ATP10A PISD SIGLEC9 ROBO3 ARMCX6 GPR45 CLCN1 CD86 EZHIP DGCR6 VAX1 RASL10A PHIP ARHGAP22 USP17L11 BTNL9 OR1L4 BKGD MARCO MAT1A NCAPG2 PGLYRP3 DNAJB6 TCHH THNSL2 MED31 PHC1 SLC46A2 GLMN MTF2 DNAJC19 BRAF RPS20 EWSR1 GIMAP4 CST8 GULP1 ESX1 ENTPD1 GOLGA8K SPRR4 A2M RAB36 CHSY1 CDH4 DRG1 SYT17 KCNA3 SLC22A25 PPP2R2D KLHL22 TMEM130 KLRG1 ARHGAP36 SLC18A2 HSD3B1 NKIRAS1 CFAP90 MS4A15 OR1L8 PATE3 LRRC58 DGCR8 TMEM252 SUMF2 CRACDL CHRNA7 NAPB ZNF680 PRKCQ TNFSF9 SPANXN4 KCNH1 ZNF765 SPRR3 AGK CLDN20 LELP1 CEACAM19 PITPNM3 TTR PIWIL4 APTX USF3 PGBD2 CUL1 MTFP1 ZNF451 MAP3K5 WEE2 RNF32 ATP6V0D2 OR10V1 ACMSD XAGE2 ZNF831 GOLGA8O LANCL2 CXCL13 DAB2IP NDUFA8 POTED PSD4 PSPH DHRS3 SELENOM NDC80 KRT32 KLK1 AEN PIK3IP1 FAAH2 DMP1 SLC25A52 CYP4Z1 UBE2L3 ESS2 PCDHB15 CFAP206 ETV6 LRRC55 PIWIL3 LCA5L ADCY2 OLFM2 SLC46A1 CLRN3 KLRF2 POU3F3 SARM1 SLC35D3 KLK13 TEX13B VMA21 TRABD2A IL1R1 RBBP9 SLC33A1 GPRASP1 NPAT GNA14 LILRB3 TMEM97 BASP1 LCE3C BRDT RAB40AL MGAT5 ZFP42 AMER1 UBE2L6 LZTR1 AR TAS2R1 PATL1 PIBF1 MFSD6L EIF2AK3 DZANK1 ZNHIT3 PRG3 BACE2 SEC14L4 GALNT7 SLC9C1 IRX2 NSMCE1 OR2Y1 GTPBP8 ARMCX2 KLK5 NUDT11 ZNF682 CRB3 PPP1R42 FOXD2 CETN1 SIAH1 RRS1 DPYSL4 TAGAP AP1B1 TTC39A CHP2 CMA1 AUTS2 RIF1 SLC43A3 DEFA4 ARHGEF18 WT1 CD40LG HGD GNAZ SCARF2 HSPA12A TSPYL1 SFI1 EVA1A EIF3M ZNF124 C2orf69 NCKAP5 SRSF6 OR1J4 PIP5K1B EPHX4 KRT38 MMGT1 ZNF697 LCE3E FUOM ZNF33A SUCLA2 PSKH2 CHCHD10 MRAP PATE4 OR1D5 ARG1 YDJC DDX25 SGK3 WDR3 SNAI2 ATP9B SPRR2G TPD52L3 FAN1 EPHB1 RIMBP2 ZNF695 PIK3R5 ATG3 ROBO4 ZMYND11 GOLGA8M DPPA4 SH2D3A MAMDC2 ZXDA OR6C3 RUMY3 CGAS PHKA1 PATZ1 CNTF BOC PRDM14 GDE1 DRGX MAL PLPP4 PAX8 TM2D3 PPFIBP1 WFDC11 FBXO36 C10orf71 NPR3 PYCARD MMADHC ZNF28 UBE2E1 CYP4X1 SELENOS ADRA1D ERN2 CLEC4E MBLAC2 MIS18A PRPF38B VSTM1 WFDC6 ATP6V1A FOXD4L1 CCNB3 GRIK5 KCNK9 USP50 BCCIP ALG6 IL36G S100A12 SGMS1 GDAP2 CDC50B CMSS1 POLR3F CCDC191 ZNF75D NCOA2 IL36B PYGB KRT27 USP13 CAB39 LGALS14 TBC1D10A RFPL1 CPPED1 ARVCF RORA TNFAIP6 SPANXA2 DOCK1 PKP2 PRNP FAM163A UQCR10 JAKMIP3 CACNB4 PCDHB14 FAM24A FJX1 OR1K1 USP18 PPP2R3A KRT37 SALL1 GAL3ST1 RTN4RL2 S100A7 OR1D2 PRAMEF2 GSC2 PDE4D CIMAP3 ZBTB26 USP17L19 HBS1L MAGEH1 ZNF292 TMX2 TRIP12 MNX1 SLC7A4 TAGLN3 LMTK2 ZNF705G ZBTB6 KLK2 MAGED4B NIPSNAP2 MCM6 ZNF25 SPANXN3 H2BW2 KRT28 MAP3K19 GGT1 SOX14 INSIG2 MAGEA6 ARL13B CT45A2 BMP6 LGI4 LRIF1 BID GFI1 IBSP CRH ZNF268 FABP1 DEFB131A KHDC3L DCHS1 ZNF644 BEND6 PTPRE GOLGA8N ALG10B LY96 TBC1D12 CCDC80 SCG3 SSBP1 ZRANB3 KLK11 CST4 TMSB15B ZNF574 AK3 CHIC1 TMEM230 GPR139 VGLL1 MORN5 DTX4 NDUFB5 MAGED4 SMTN SCNN1B VWA3A PEX26 LPA ZNF843 KCNA10 SPAG17 SLITRK4 FXYD7 KAZN SULF1 IL18RAP PAWR ZNF347 SENP6 RABAC1 LCE4A SIX1 CCDC86 SEC14L6 CTSG AADACL4 GSTT2 ANGPT2 HEPH CATSPERB HPX ERV3-1 CALN1 TAGLN2 SLC31A2 ITGB3BP ETFB INSR FAM209A MAGEA10 SOHLH2 OR6C2 ONECUT2 CYP2U1 HTR5A TMPRSS7 ITGA2 SPRR2D OPRK1 SCFD1 WDFY4 SOD1 BTBD18 CECR2 ANKRD30B ENTPD3 HYLS1 OR11H12 ZBTB11 DBX1 AADACL3 ZNF391 IL4R CCDC144A S100A9 TRPM3 ARMCX3 YARS2 L3MBTL1 KCNS1 SERPIND1 CRKL CDK5R1 DCUN1D4 VOPP1 YES1 SEC23B TMLHE MTFR1 FAM209B STYK1 GNB1L PRIM2 AP2B1 ARGFX TFB1M RUMY2 MCM3 SNRPA1 TUBA8 SIRPG IRX1 MMP21 ZNRF3 ATOH1 POU2F2 PANX1 GPR101 FOXI2 HEPACAM SNRPD3 TCF21 LYPLA1 HYDIN ZNF239 TSPAN11 GABRE SLFN14 LCE1D GLUL CA3 RUSF1 PTCHD3 RBM11 ZCCHC18 OR10P1 ERG OR10G2 USP17L18 UBE3C IL1A SCNN1G AGPAT4 ZNF777 ERCC8 SPRR2F MLANA PBX4 ALDH18A1 AIFM3 TRIM44 DDC RPAP2 GNB5 F13A1 BEX5 VMA12 TM4SF4 OCIAD2 DNAH3 PRODH PEX7 ARHGAP11B CPNE4 PIK3R6 PBDC1 MKI67 HM13 CLC RBM18 PDCL RPL24 CACNA1A FCGBP LEP GPATCH1 CAPNS1 NTN1 TOX2 CCN2 HABP2 SPECC1L OR1N1 MYO6 RASGEF1A DDT ZNF605 CALB2 CHEK2 CMPK1 GALR1 YPEL1 MED19 INTS6L INPP5J PATL2 SPIDR HLTF CEP97 PARP9 PRLHR MED10 MISO1 EPHX3 SUSD2 HAO2 FOXD4L3 RIC3 PTAR1 TBX15 GSTK1 FAF1 SF3B1 ZNF160 YTHDF3 NPHP3 ADGRL3 FOXD3 OR11G2 DIS3 POU3F2 SMLR1 EPX SLC43A1 GINS1 ADGRG4 BTLA CSTL1 PLA2G3 FGFR1OP2 AMOTL1 GTSF1L MRPL19 CST11 TMEM45A CSTA ERCC6 KLK10 MTNR1A CTAGE9 NOTCH3 ACTL6A CLEC2D USP17L10 PGBD3 EDA2R ASPHD2 TMEM108 PPP1R1A DPRX MOCS2 MRGPRX4 SERTAD4 GSK3B TRIM55 TUBB4A PSIP1 SIM1 ATP13A1 HMGN3 KLRB1 TRIM69 DMRT3 SMIM15 ZNF184 TERF1 UBE2V2 RGSL1 LEUTX ZSWIM6 EIF1B ST3GAL1 TMEM68 HPS3 SPATA31A6 APBB1 CWH43 KRT10 USP7 LCE1A CEBPD LIG3 HSD3B2 CEP85L CNTNAP3B SIDT1 RAB6B EMID1 LILRA6 HPS4 GZMH GPR156 MRGPRX2 OR4K2 PDPN C16orf78 KLK12 ACSM1 OR1E2 TOP3B SOX17 SULT1C2 ZNF525 ATG4C LHFPL7 XYLT1 M6PR OR13H1 GPR26 FBXL4 CCT6A MOB4 ACTR3C SLC18B1 CXCL5 SYCP1 VSIG4 DEFB129 RARRES2 WARS2 CTNND1 LGALS16 PRKDC PET117 OR6C65 NRN1 RALGAPA1 TRIM3 NF2 HACE1 METTL9 DENND11 COQ7 MPHOSPH8 PATE1 OR4K5 NIPA1 STAM2 GPR83 CCNJ TOMM70 PARP15 LSM5 IL36A XKR4 KPLCE ARID1B MAGEC3 CHCHD2 UBA2 CHD9 PHKG1 MSN ERCC4 ZNF468 IL1RN GIMAP5 TMEM163 PPP1R17 LMO1 EID2 NOM1 UHRF2 CDC7 ZNF648 TEDDM1 KRT24 OR4F21 TAL1 SLC38A4 SEC14L3 ADORA2A CT45A6 ATP6V1E1 XRN2 SPANXN1 RHOG LCMT1 GAGE2C LMBR1 FXYD3 GHSR TAF1D PLS1 PRLR MGMT SELENOH WSCD1 TNFAIP1 ADH5 BAIAP2L1 SLC22A10 TRIM60 TVP23A A2ML1 CCDC73 HORMAD2 TUB SRPRB DNHD1 SF3A1 FAM3B HIRA FRA10AC1 HNRNPF OR1N2 PAXIP1 ASNS GP1BB SGCB ADARB2 ZBTB18 SLC16A2 HSPA13 PAQR9 TMEM132B BEX1 VSIG2 ZNF428 TRPV3 LCE3A TCERG1L TCN2 TENT5C COL22A1 C10orf88 LHX6 NBPF8 ZNF783 KRT25 TBCB TMOD3 CHST8 ANHX PLIN2 SALL3 RPS12 MAN1A2 ASPA KANK1 AFP LIM2 IQCB1 CALHM5 IL38 RB1CC1 ANKUB1 APBA2 SPARCL1 EMX2 PKP4 PAMR1 IGSF1 OR4N2 SLC39A8 PTPN5 EMB WDR88 CGA P2RX6 LCE1C BTG3 TUBGCP2 LYPD6B POLR3G RIMKLB ALDH1B1 SLC22A2 SPANXC SPRR2B POTEG ZDHHC8 MGME1 QTRT2 CDK5RAP2 TRIML2 BRMS1L CEPT1 OCM2 TMEM176A BCL2L13 OTOA HERC2 KLF13 SLC20A1 WFDC13 HHAT TRAPPC3L SMARCB1 TMEM72 OR1Q1 PDLIM1 FAXC MAPK1 SLC5A2 DLGAP2 MZT2A DEFA5 ERVV-1 HELLS CADM4 TANGO2 CHEK1 MRPS9 SAMSN1 STX19 COQ10B ITGAD PPM1F ZNF485 ZFP37 CTBP2 XBP1 OR5C1 ZC3H12B MRGPRX1 TMEM254 PRR9 ABHD12 GIMAP6 VSTM2A KRT36 TAS2R60 ARMCX4 ZNF596 PRKCB CLPP ANXA2R ZNF479 CYP4A11 BLNK OR4K15 ABCC4 ASAH2B GMPS STON1-GTF2A1L PHLDB2 CLRN1 ACTR3 PGLYRP4 ZDHHC13 RBMX2 PPIL2 SLC17A5 TSSK2 EPB41L2 AGXT2 TEKT1 NEFH PRND MAGEA3 SPRR1B SLFN12 DMRT1 BTNL8 NPS NDUFAF2 LIF APBA1 ELOVL7 PTGDR2 TEX38 SDF2L1 SYNCRIP COX6A2 RUMY4 MAP3K4 CALHM4 PCNP MTG1 RDH8 KDM8 AEBP2 TMEM218 USP17L22 ATR SHH MBNL3 SPANXN2 DEFB1 SSX7 SOX2 NMS CCNC SHTN1 IGFBPL1 SRD5A1 CHST15 PLAC8 WHRN EFCAB14 ALKAL1 IL17F SEMG1 C10orf90 KLK3 HIC2 ZNF281 SLC67A2 PF4 MRPL47 INSIG1 MEPE GSTT1 OR4K17 ASCC2 INTS13 ARHGEF9 ARFIP2 SEC61G IGF2R SH3BP5L TFIP11 ZNF236 ENTPD6 FAM111B OSBP2 SMARCA2 PCP4 ZNF117 USP17L17 MCMDC2 TRAM1 TM7SF3 TMEM132C GOLGA8T PDE7A KCTD18 XAGE5 IL18R1 S100A7A IFT20 OR6C76 ADGRV1 IL33R SGO2 ITPRIPL2 C3 RIMS2 FAM111A ASL U2SURP TMEM178B CALY TARS1 FOXB2 CASR XRCC2 CLP1 IL1B ADAMTS10 INSYN2A ENPP3 IPO8 BAALC ALDH8A1 DPP6 TCF24 CPA6 GJD4 MS4A8 SRRD POLR2I ZNF101 APMAP GAS2L1 DCD ERI2 B4GALT6 GTF2F1 TCHHL1 SLC35E4 TPP1 TJP1 ORC3 PPM1E VAV1 GPRASP3 XKR9 OGDHL AKNAD1 IGSF5 NIT2 DROSHA ZNF701 MX1 MED17 CUZD1 CARD6 CETN3 ATP1A3 VTN GPR50 ISL1 PABIR1 SPRR1A NXF3 DERL3 YBX3 SH3BGR KRT35 SLC37A2 AFF2 TRPM1 VCF2 FNDC1 RMP64 USP31 NOC3L KLF9 LRRC4 RP1 CDS2 DYRK1B PAGE3 SCG5 NLRP12 C6orf163 ALOX5 GCSAM TRIM72 FAM110C FRG2B ZNF808 C10orf120 TMEM273 UNC45B DNTT ENPP1 TGS1 CST1 KLK14 MYRIP PSPN CCDC116 ENO4 GPR108 FIGNL1 MOS ACSL6 HAS1 ZMAT5 TPD52 TRIML1 COBL CMTR2 SPIN4 LPAR2 USP17L15 SLC35G1 RANBP6 CCDC148 FXYD5 GPT2 B3GALT5 CAPRIN2 CRCT1 CHD6 LCE1F KCNK18 GAS2L2 IGLON5 CEBPA CST3 THOC5 C5orf22 NANOS1 ZXDB KPRP CCNT2 KLF5 SULT1C3 SMCO2 DENND2D LCE3D IL20RA MMP28 RRP8 EEF1A1 LILRB2 PYDC1 RNGTT CC2D2B RRM1 LRRC66 ETFDH FMN1 ZNF713 RNF11 OSBP IPO11 OR11H6 NEUROD4 RBFOX3 TOPBP1 COX7A1 ZNF2 RGS20 PRAMEF11 LRRC18 ERMP1 MX2 LIPI OR3A3 FAAP24 CEMIP2 PATE2 ZNG1A KHDRBS3 FBL RASL10B CHST4 TCEAL2 TF ATPAF1 CACNG3 OR1L3 CCL5 CLDN10 DYNC2I1 ADGRD1 CCDC93 FBXO40 CLUL1 TXNDC5 GRID2 NMI FOXD4L6 GSG1L SOX3 CHI3L2 ZNF37A HSPE1 PTPRN2 TC2N PSMC4 AKAIN1 MTMR10 CYP2F1 SCAF4 ATP6V1H SMIM8 MRRF TMC5 TFAP2C PDZD2 SLC13A5 GET1 PASD1 LACRT MAP7 PI4KA SNX5 COMMD2 MED21 GLRX3 CHRFAM7A DCPH1 SPRR2E MIER2 TRMT10C CRNN CLTCL1 SLC15A4 AIPL1 GAGE1 UBE3A DGCR6L LGI1 ZFAT MRPL16 ZKSCAN2 LCE1B SPPL2A PZP FAM24B SLC25A2 TMSB15A KCNV2 SBSPON BRS3 RET LCE2B TMEM139 FLG2 SPECC1 ADA2 ECT2 MAGEC1 MRPL15 OR6C75 TAF15 TBC1D23 ROCK1 OR1L6 UFD1 ZNF320 VPS13A ZNF727 PARP14 PDE1B WASHC2C ZNF611 STX3 RC3H2 BRD4 DNAJB1 SELENOV IL1R2 HPSE GOLGA8J ZFP91 KPNA1 PROS1 CACUL1 LYLDT1 CD70 LSM6 TNFSF10 BCL2L10 GTF2E1 LRRK1 FZD8 FSTL1 FXR1 FOXE3 ADAM12 CCDC74A VSTM5 C22orf39 PRDM13 IL37 OR6C70 AVL9 CSGALNACT2 DDAH1 CNOT12 MRPS28 THEM4 RHBDD3 OR8S1 BFSP2 TIMM10 NCEH1 FAHD2A TMEM176B VSX1 CNKSR3 FAM131B ATP11B SMC5 DLGAP1 MFAP5 SLC9A4 ZNF692 MUCL1 TXNRD2 SLITRK2 KIF2A CRYBB1 DCT OR4E2 NUPR2 UTP23 TPO DST GZMB VSIG10L SAMD3 SNRPN ACAT1 TRIM43 WDR47 GJA1 AKAP10 FOXD4 GABRA3 OR4D1 MRPS5 RASGEF1B CCDC117 MC2R RBM33 IL3 ZNF746 IL22RA2 EFCAB7 ACSM3 C17orf100 TACR1 NSMCE3 PPP1R12C EDN3 RANBP1 DAZL EI24 ZNG1B SLC5A11 S100A11 MAGEC2 AKAP7 TEKT4 OR1G1 AKT3 CLEC2B EIF4ENIF1 KCNIP3 DIPK1A DARS1 GCNT7 MAP3K10 FAM135B USP45 OR1J1 MCM4 STX2 WFDC10B SPANXD ZC4H2 RYR3 CASTOR1 LCE2A FZD10 FGF13 RICTOR EPHA1 HSPD1 RABL3 DSCAM BCL11A POLDIP2 BTNL3 PNISR LDLRAD3 BLOC1S5 ZNF165 SLC22A3 LCE2D SCN1B GOLGA8H PRAMEF1 USP8 OR11H4 SLC4A7 CD53 C9orf85 GPR180 CST9 SPRR2A KY SMPD1 CLDND2 ZNF74 SLC22A24 AGAP6 F9 NKG7 EPPIN DNAJA1 CP MAS1 SPINK4 R3HDM1 GABRQ GRAMD1C AKAP8 C4orf46 PRAMEF4 BRI3 MTFR2 CCP110 OR4N5 SMIM21 MZT1 DDX11 TENT4A TAF10 DNAJA2 BORA SPCS3 GNB4 PTGS1 OR1E1 CRYM RNF13 STIL SMYD1 ACRV1 FUT4 OR1L1 IVL GIPC1 HMX2 SNX14 PCOLCE2 USP17L13 CABIN1 PCED1B CCDC15 MYT1L HS3ST2 CNFN SPATA18 SIX4 NLRP3 ZP1 ZNF669 ZNF248 STEAP3 IRGQ SPATS2L LCE2C SERPINA6 COL5A3 ALG10 ACTR3B KLK4 ST8SIA3 HPN MAGEA12 DIMT1 LYPD6 KLK6 VSTM4 CXCL12 ANP32D DUSP18 PLG GP2 TPST2 TRRAP NIPA2 PRDM2 MRPS30 TNFSF14 SLC2A11 GJB7 ZMAT1 ACER2 TUBA3D S100A8 XAF1 GALNT17 N4BP1 OLIG3 RDH10 NUDT10 FEZ1 OPALIN SHISA9 CD209 NLRP1 VSIG1 ATM CIITA ZDHHC23 FBXO39 MFAP3L ZNF670 B2M AHCTF1 ZNF672 ARMCX1 TTYH1 ZNF19 AACS LDAF1 TEX36 TTC5 HPF1 SIRPB1 SERPING1 MCF2 GLT1D1 SLPI PRAP1 CASP2 TMEM132D COX7A2 PTPRJ TCEAL6 PELO ZNF836 ABI1 DDX18 WFDC5 ADCYAP1 ARL5A SPEF2 LCE6A TBPL1 OR4K14 DEFA3 ZNF322 OR4K13 GRB10 DSE ACSM5 MEGF9 KRT26 FNDC8 IL36RN FXYD1 CXADR LRRC38 MGAT4A DHX32 IL17A SGSM1 DNAH14 CSAG1 GPR119 VXN ANKS4B CD163 DPPA5 CHIA ZNF716 CLEC4M SOD2 P2RX3 SIGLEC7 ZNF766 RMND1 C10orf53 CLEC4D SIRPD OR4K1 ACADSB IL21R GOLGB1 MAPK6 B4GALT1 SLC18A3 ABCC11 BCL2L14 TRIM61 CRYBA4 MC5R ANKRD49 HTATSF1 SERPINA10 CEBPG LYN MYB CT45A1 SLC25A18 S100A10 LCT SLC9A6 DEFA1B OTUD7A LIN28B AQP8 ZNF816 PRKAA1 OR4D2 TYW5 BOD1L2 TPTE2 MRPL40 GREB1L ZNF487 LACTB2 C3orf52 PGM5 SSRP1 SORBS1 KDM4C GAGE2A HEPN1 KNOP1 BMAL2 TFG SYCE1 ZNF90 SLC25A23 TRIP10 MMP11 PEX12 MED23 MCPH1 MSANTD2 C22orf15 CD69 CLEC6A SEMG2 CDKN2C OR6C1 KHDC1 RPL37 DCLK1 UBE2QL1 THAP7 ESYT2 ANKRD30A LRRC61 ZFHX3 GIMAP1 SMOX DEFB132 RNF215 WFDC12 PARP8 AMIGO2 SYNDIG1 RASSF2 ITPR2 IGLL1 CYFIP1 ZNF415 FASTKD3 CCDC7 LRP3 C1QL2 TAF7L TMEM52B VLDLR ATP6V1G1 OSM QSER1 LAS1L ILK HCN1 HRNR STT3A GMIP GLDC GUSB MTMR3 H2BW1 OR4M1 SLC22A9 NKX2-4 ARMC5 ZNF891 ALKBH7 TRABD2B PIMREG CLEC19A PCNA OR1J2 STIM1 UBXN4 PROM2 SPATA22 FILIP1L SDR39U1 TMEM268 GIMAP2 NRGN UPB1 GPRC5B RND3 CABP7 ZNF449 EN1 ALDH1A3 FMNL2 BCR EHF LYSMD3 MOBP DTX3L HNRNPCL1 ADAMTS16 CDC50A CKAP2L MTO1 TMEM182 KLK7 MTRR KRT12 FRMD7 NSUN2 TGFBR3 SLC7A10 ASB12 OR6C4 RPS6 BNIP3 SPANXB1 SPMIP9 CLDN5 LNP1 SPRN THUMPD1 ZNF679 BRD10 NEB PRG2 EVI5 SEC14L2 RTN4R HDIP1 PPBP OR2AP1 HSD17B12 PDZD8 PSTK SLC35A5 MAGEA2B RBM26 CHAT SPATA31A3 SMTNL1 MYO1F DHFR2 VKORC1L1 RPL7 FATE1 VPREB3 AADAT FNDC7 LYSMD2 CT45A3 WTAP ARFGEF1 HCLS1 POTEC CDV3 NPTX2 WFDC8 PIWIL1 BHLHA15 CYP2E1 RTF2 OR4L1 STK33 EGFR RABL2A KCNA2 FMR1NB ECHS1 HSCB CSF2 XAGE3 SMCP UGT3A1 DNAJC5B KIAA1586 TCP11X2 TSPYL4 KRT20 OLR1 SPG11 AFM RPL15 ASF1A FST KLK8 MRPL3 PAGE5 BUB3 ZNF331 ZNF217 MIF KIF5C NAA50 UBQLN2 PDZK1IP1 TTLL11 PDILT ZNF732 ANKRD20A1 CD163L1 FOXR2 FMR1 NKX6-1 ENTREP2 RPL5 TMEM64 DDTL CUL5 EPPIN-WFDC6 SPINT4 CD200 CFAP95 TPST1 CCL28 METTL4 LCE1E PRAMEF12 TBX1 KLK15 MKS1 DDX43 NPBWR1 HSPE1-MOB4 OR6C68 LDOC1 RTL10 TBC1D3B OOEP APP LEO1 SCN3B SLC35A1 EBF3 RBM43 PGBDF SLCO5A1
